Gene lists read by software from the paper's tables and supplementary files (Rummagene). Names were converted to human gene symbols, whatever the organism studied; row order is not kept.

Genes (6): EARS2, GLS, GOT2, MSS51, QRSL1, TRMU
Column: EMBJ-39-e105364-s003.docx-0-Gene
Caption: no homozygous individuals are reported in control databases (ExAC, gnomAD) except for c.670G>A; p.Gly224Ser (**Table EV2**)  Table EV2  Click here for additional data file

Paper: PMC7705457
